Source: Rummagene, which extracts columns of genes from supplementary tables. Genes are given as human symbols even where the study used another organism, and not in the table's order.

Genes (34): MNDA, BASP1, PSPH, MMP8, ITGAM, BPIFB1, LCP1, H1-2, S100A2, H2AZ1, VIM, BPI, MMP9, NCF4, NANP, ICAM3, HK3, MYL1, PRTN3, MPO, SLC2A3, ALOX5AP, RAC2, ITGB2, LGALS1, SSR3, DEFA1, RETN, CYBB, CORO1A, NCF2, ELANE, MARCKSL1, H1-5
Column: 13287_2025_4292_MOESM1_ESM.pdf-5-Name

Genes (36): ZFAND6, UBE2H, SERPINB12, ADGRV1, FLNA, FSCN1, SERPINI1, EIF2B3, PELO, DVL2, INTS8, DKK4, SCGB1D2, RBSN, IL19, COX7A2, MASP1, BPIFB1, MUCL1, FHIP1A, ASPRV1, MFGE8, A2M, AHCYL1, UBE2O, PDRG1, ANKRD28, CRYAA, H2BC12, CNKSR3, TRIM26, NUP54, CTSV, CPM, NDUFA13, DMBT1
Column: 13287_2025_4292_MOESM1_ESM.pdf-6-SMPDL3A

Genes (38): OPRPN, ADGRE5, SNRPN, HP, PGAM5, S100A6, STK24, OPA1, ST3GAL1, PRR27, ABHD16A, SFXN1, S100A8, CXCL17, HLA-DRB3, SIRPA, MSLN, CST4, DCD, MIX23, VTN, NIPSNAP1, PON1, ARHGAP25, LFNG, FN1, SCGB1D1, MTMR1, SLIRP, FOLH1, SCGB2A1, UQCRQ, C8orf82, APOF, SERPINA12, HPR, CYP27A1, TIMM8B
Column: 13287_2025_4292_MOESM1_ESM.pdf-7-F10

Genes (37): RAC2, MPO, H2AZ1, BPIFB1, MMP9, CYBB, VIM, H2BC12, LGALS1, CORO1A, ALOX5AP, PDRG1, ITGAM, H1-2, FLNA, ICAM3, DVL2, BASP1, NCF2, MYL1, MNDA, RETN, MARCKSL1, H1-5, DEFA1, BPI, HK3, MMP8, CTSV, COX7A2, LCP1, PRTN3, ITGB2, ELANE, SLC2A3, FSCN1, NCF4
Column: 13287_2025_4292_MOESM1_ESM.pdf-10-Name

Paper: PMC12020048
